Paper: PMC11885362
Source: Rummagene, which extracts columns of genes from supplementary tables. Genes are given as human symbols even where the study used another organism, and not in the table's order.

Column: 12031_2025_2316_MOESM1_ESM.xlsx-Table_S9_Curated_isoforms-associated_gene
Genes (108): TP53I13, NADSYN1, GLCE, SAP30BP, ABITRAM, GLT8D1, SFXN5, KCNJ16, PCTP, OXSM, RABGEF1, CTXN2, PDLIM7, ITGAE, SPACA9, PCMTD1, MRPS33, VTI1B, CFAP276, DUSP3, USPL1, NDUFV3, HYLS1, FNTA, LCORL, TMEM218, ITGB3BP, LYRM1, RIIAD1, ZNF681, PLCB2, CDR2, ADARB2, KBTBD3, NFU1, UPK2, NKAIN4, MYL5, FAIM, RWDD1, NPIPB2, TIPIN, CYP2E1, CMBL, FAM47E, MGST1, ZNF10, PPP1R1A, MORN5, CMC2, SPATA33, AFMID, UIMC1, METTL21A, RBX1, DNAJB12, HSCB, ZNF680, ZNF429, METTL6, ZNF208, DDX19B, EEF1AKMT1, GADD45G, EAPP, ZNF577, ZNF487, DPYS, NUP42, DAPK3, MTHFS, GNB1L, CNPY3, ZBTB25, MISFA, FBXO15, METTL27, GIPC2, KRABD4, RGS20, KCNJ10, FUCA2, LYST, MARCHF2, MKKS, ZNF682, FOXN2, DGUOK, ZCWPW2, TLCD1, TUBA8, FBXL14, TMLHE, FLOT2, NME5, PPP6C, GALNTL5, ULBP2, ALKBH2, NANOS3, INIP, MMAB, KBTBD11, CKLF, ZNF530, MRPS6, CDKN3, CABCOCO1
